Source: Rummagene, which extracts columns of genes from supplementary tables. Genes are given as human symbols even where the study used another organism, and not in the table's order.

Genes (7): KPNA1, KPNA2, KPNA3, KPNA4, KPNA5, KPNA6, KPNA7
Column: DataSheet1.docx-0-Symbol
Caption: Click here for additional data file

Paper: PMC9382304
